Paper: PMC11977414
Gene lists read by software from the paper's tables and supplementary files (Rummagene). Names were converted to human gene symbols, whatever the organism studied; row order is not kept.

Column: AO-64-42560-s1.pdf-5-S28
Genes (12): RPS15, RPS16, RPS17, RPS18, RPS19, RPS20, RPS21, RPS23, RPS24, RPS25, RPS26, RPS27
